Gene lists read by software from the paper's tables and supplementary files (Rummagene). Names were converted to human gene symbols, whatever the organism studied; row order is not kept.

Genes (88): CES1, PTGS2, ATP2A1, MIF, DRD5, HTR1D, HRH2, GSK3B, PRKCD, PRKCE, IKBKB, PRKCH, CHRNA7, OPRM1, ROCK2, CTSC, PDE4D, TRPV4, POLA1, FAAH, MAPK1, PRKCA, P2RX3, ATP12A, PDCD4, GSTM1, JAK3, CYP11B2, BCHE, HMGCR, LRRK2, CHRM2, PRKCB, HSD17B7, PGR, NOS2, CTSS, ARHGDIA, PSMB8, DNTT, CES2, ADRA2C, JAK2, CCR1, PRKCG, MDM2, AR, CDK9, CTSG, HTR3A, NR3C1, TYK2, SLC6A2, HSD11B1, JAK1, SRD5A2, ACHE, IARS1, BACE1, EPHX2, SIGMAR1, OPRD1, DPP7, CYP17A1, ADRA2A, PLAU, HTR1B, POLB, F2, SLC6A3, NAAA, HRH3, CTSL, TBXAS1, CTSK, TERT, CXCR1, DRD1, TTL, OPRK1, HPGDS, PTPN1, HTR5A, NR3C2, CYP19A1, PCSK7, JUN, EPHX1
Column: mmc1.docx-2-Phytochemicals

Genes (168): PABPC4, SMAD3, BCL2L2, DDX5, EIF3I, HNRNPA1, ISG15, ATP6V1G1, DPP4, NUCLEOLIN, MCL1, RPL13A, G3BP1, MAPK14, HNRNPA3, IFITM3, DNAJB1, UBE2I, VKORC1, RSL24D1, IL10, CASP3, MIF4GD, TMPRSS11A, KIF11, PPIH, HLA-A, MX1, COPB2, NMT1, HSPA5, ACO2, FKBP1A, IL2, ANXA2, CHMP4B, DCTN2, SFTPD, SNX9, SMAD7, ABHD17A, TERF1, EZR, TWF2, ATP1A1, G3BP2, TFEB, CLEC4G, SKP2, PHB1, BTF3, JUN, PSMC2, MAPK1, NOMO3, HSPD1, STX5, IFNG, NPM1, ANPEP, PKLR, NDUFA10, PPP1CA, YKT6, UBB, PRKRA, TPSAB1, RB1, CD209, HLA-DRB1, SERPING1, TNF, MACROH2A2, CXCL10, RPL19, GSK3A, ADA, PABPC1, EIF3E, ATF5, HGS, BCL2A1, HSPA9, PTBP1, CTSL, AHSG, EEF1A1, RCAN3, TMPRSS2, SNAP47, CHEK2, CCL5, CHMP2B, CAV1, KPNA2, CEACAM1, GSK3B, KPNA4, RRM2, XPO1, VTN, MT-CO2, IL6, EIF3F, ICAM3, LAS1L, SYNCRIP, CDSN, PARP1, IRF3, STAT5A, FGL2, ACE2, DDAH2, PSMC6, MARK3, IFITM1, TGFB1, HNRNPA2B1, STAT6, IKBKB, BCL2L1, SCFD1, IFNB1, BAG6, KPNB1, MASP2, BST2, GBF1, MBL2, ADAM17, MERTK, STAT3, HLA-B, RPS20, EGR1, PSMD1, BCL2, TMPRSS11D, NUDCD1, RYBP, ZCRB1, MT-ND4L, IL12RB1, PPIA, NONO, MKRN3, SPECC1, SGTA, ACBD5, ACE, IFNA13, NPIPB3, PPIG, NMI, MKRN2, CCL2, IFTAP, PFDN5, CLEC4M, CAMLG, SRP54, NACA, DDX1, CD9, PSMA2, FGF2, IFNA1
Column: mmc1.docx-2-SARS-CoV-2

Paper: PMC7691168
